Paper: PMC10244776
Source: Rummagene, which extracts columns of genes from supplementary tables. Genes are given as human symbols even where the study used another organism, and not in the table's order.

Column: fendo-14-1168898.pdf-11-Target_genes_of_interest
Genes (6): FSCN1, HSPB8, IL17A, PTEN, SMURF2, TNF

Column: fendo-14-1168898.pdf-12-Unnamed_3
Genes (6): FOXO1, GREM1, MAPK10, NOTCH1, PTEN, TGIF2
